Paper: PMC11985754
Source: Rummagene, which extracts columns of genes from supplementary tables. Genes are given as human symbols even where the study used another organism, and not in the table's order.

Column: fchem-13-1568551.nxml-TABLE_1-Gene_name
Genes (12): AGT, AKT1, APP, CASP3, HMOX1, IL6, MMP9, NFE2L2, PTGS2, STAT3, TNF, TP53
